Gene lists read by software from the paper's tables and supplementary files (Rummagene). Names were converted to human gene symbols, whatever the organism studied; row order is not kept.

Genes (56): AFF4, ATRX, BRD4, CBX7, CHD4, CTCF, CTR9, DBP, DMAP1, DPY30, E2F1, E2F4, ELL2, ESRRB, EZH2, HDAC1, HDAC2, JARID2, KAT5, KAT8, KDM2A, KDM5B, KLF4, MAX, MBD3, MED1, MED12, MTF2, MYC, MYCN, NANOG, NCAPD3, NELFA, NR0B1, NR5A2, POU5F1, PRDM14, RAD21, REST, RNF2, SETDB1, SMAD3, SMC1A, SMC3, SOX2, STAG1, STAG2, SUPT5H, SUZ12, TAF3, TBP, TCF3, TET1, TP53, YY1, ZFX
Column: ncomms6490-s3.xls-Table_S2-Unnamed_2
Caption: Supplementary Dataset 2105 high-quality DBP occupancy data sets used for the DBP

Genes (77): AFF4, ATF7IP, ATRX, BRD4, CAPG, CBX7, CDK9, CHD4, CHD7, CTCF, CTR9, DBP, DMAP1, DPY30, E2F1, E2F4, ELL2, ESRRB, EZH2, HDAC1, HDAC2, JARID2, KAT5, KAT8, KDM1A, KDM2A, KDM5A, KDM5B, KDM6A, KLF4, LUZP1, MAX, MBD3, MED1, MED12, MTF2, MYC, MYCN, NANOG, NCAPD3, NCOA3, NELFA, NFYA, NIPBL, NR0B1, NR5A2, PHF19, POU5F1, PRDM14, RAD21, RBBP5, RCOR1, REST, RNF2, SETDB1, SMAD1, SMAD3, SMARCA4, SMC1A, SMC3, SOX2, STAG1, STAG2, STAT3, SUPT5H, SUZ12, TAF1, TAF3, TBP, TBX3, TCF3, TET1, TFCP2L1, TP53, WDR5, YY1, ZFX
Column: ncomms6490-s2.xls-Table_S1-Unnamed_2
Caption: Supplementary Dataset 1166 genome-wide DBP occupancy data sets initially examined

Genes (84): AFF4, ATF7IP, ATRX, BRD4, CAPG, CBX7, CDK9, CHD4, CHD7, CTCF, CTCFL, CTR9, DMAP1, DPY30, E2F1, E2F4, ELL2, EP300, ESRRB, EZH2, HDAC1, HDAC2, JARID2, KAT5, KDM1A, KDM2A, KDM5A, KDM5B, KDM6A, KLF4, LMNB1, LUZP1, MACROH2A1, MAPK8, MAX, MBD3, MED1, MED12, MTF2, MYC, MYCN, NANOG, NCAPD3, NCAPH2, NCOA3, NELFA, NFYA, NIPBL, NR0B1, NR5A2, PHF19, POU5F1, PRDM14, RAD21, RBBP5, RCOR1, REST, RNF2, SETDB1, SMAD1, SMAD2, SMAD3, SMARCA4, SMC1A, SMC3, SOX2, STAG1, STAG2, STAT3, SUPT5H, SUZ12, TAF1, TAF3, TBP, TBX3, TCF3, TET1, TFCP2L1, TP53, TRIM28, WDR5, YY1, ZFP42, ZFX
Column: ncomms6490-s2.xls-Table_S1-Unnamed_3
Caption: Supplementary Dataset 1166 genome-wide DBP occupancy data sets initially examined

Genes (23): CTCF, DBP, EZH2, HDAC2, JARID2, KAT8, MED1, MED12, MYC, NANOG, NR0B1, RAD21, REST, RNF2, SMC1A, SMC3, SOX2, STAG1, STAG2, SUZ12, TBP, TCF3, TET1
Column: ncomms6490-s7.xls-Table_S2-Supplementary_Table_6_Multiple_ChIP-seq_experiments_for_a_single_DBP
Caption: Supplementary Dataset 6Multiple ChIP-seq experiments for a single DBP

Paper: PMC4236720
